Paper: PMC10909270
Source: Rummagene, which extracts columns of genes from supplementary tables. Genes are given as human symbols even where the study used another organism, and not in the table's order.

Column: 12864_2024_Article_10116.nxml-Table_1-Protein
Genes (11): GDI2, NT5C, TYMP, GSTO1, RPN1, PSMB1, POGLUT3, SERPINF1, APOA5, LCT, TYRO3

Column: 12864_2024_10116_MOESM2_ESM.xlsx-Supplementary_Table_1_Informat-exposure
Genes (726): SIGLEC9, LRP11, KIAA1549L, CAPG, SVEP1, QPCTL, LRP12, CPXM1, ENDOU, LAMC2, SHBG, C9, CFHR1, ST3GAL6, AMY2B, IL15RA, AFP, COLEC12, ACHE, CTSS, TPST2, CST6, CREB3L4, SERPINA4, PRXL2A, CCN2, NUDT12, PGM1, CRTAC1, POFUT1, PENK, CRP, IGFLR1, ASPH, AKR1A1, SOD3, DPT, ALPP, MMP1, FCN1, CBR3, SPINK5, MTRF1L, ANG, CRISPLD2, COL15A1, FUT3, PKDCC, NPTX1, CHL1, ICAM1, C1QTNF5, SIGLEC7, MTHFS, MMP9, TXNDC15, IDO1, MYORG, KLK7, CTSH, GP1BA, TIRAP, AKR7A2, DEFB104A, MAN2B2, LRRC4C, SIRPB1, MAN1A2, MSMB, CDNF, ADIPOQ, CCDC126, CTSC, CDCP1, MMP8, APCS, SIGLEC14, LMNB1, RRM2B, KNG1, AFM, TMEM106B, LRRN1, PDIA5, CA3, ADAM19, ASIP, HSPB1, IFNLR1, REG4, SPINK2, LPA, VEGFC, UCMA, MFGE8, XCL1, GLTPD2, IGFBP5, GRAMD1C, SEMA4C, CTSD, OLFM2, PLAT, HP, SPATA20, NPW, SEMA3C, CD300E, DLK1, SERPINF2, TIMP3, HDHD2, CSF1, F10, NTRK3, PDCD1LG2, PCSK1, MANSC4, REG3G, CRLF1, SCG3, SMPD1, UBASH3B, IL17RD, KLK8, CCN4, ARHGAP1, TEPSIN, ALCAM, NTN1, CYB5D2, IL1RAP, IL1RN, RAB6B, RIDA, TYMP, ISG15, COCH, AMY1A, CBLN1, SPOCK2, NTNG1, IL23R, DSG2, B3GLCT, ERAP2, RGMA, COL6A1, LBP, DNAJC30, PPIE, SLAMF7, QSOX2, NT5C, NAGPA, CTSF, GKN2, VWC2, PDGFD, PLEKHA7, LGALS3BP, CLEC4C, APMAP, RGMB, B3GAT3, TF, LRIG3, IL11RA, SIRPA, CNTN4, SPARCL1, PPIL1, SIRPG, RPN1, LGMN, SERPINF1, TCN1, RNASE6, FCRL4, SELPLG, CD177, TREM1, CCL8, FCER2, GALNT16, C1QL1, C1RL, ACP5, CD8A, CXCL16, NAGK, B4GALT2, DKK2, PCBD1, MAPK13, FMOD, CNTN5, TNFRSF19, FUT8, TREML1, GDI2, BPIFA2, ACP6, CFH, SRL, CBLN4, CA13, DEFA1, CCL27, LEAP2, F11, HIBCH, PTPRU, GSTM3, SWAP70, NTN4, POFUT3, AP1G2, PDLIM4, APOL1, CST4, KIAA2013, PF4V1, OBP2B, NPNT, EPHB6, EDAR, IGDCC4, BCAN, S100A4, CNTFR, CLN5, IGLL1, FCRL3, CLEC3B, TREML2, SPINK6, UST, FLRT2, THBS2, GLRX2, SELP, CD7, UROS, PDCD5, CD274, CRTAM, PYY, GNRH2, POMGNT2, IL10RB, ADH4, PRTN3, B4GALT1, CLPS, GLO1, GRN, VEGFA, TIE1, MANF, TPST1, CCL25, PLXNB2, IGF2R, NPPB, IL6ST, SMOC1, WFDC1, C3, LEPR, APOH, IL27RA, CA8, TNFAIP6, MANEA, TNFRSF11A, SPOCK3, AOC1, VIT, OSMR, EVA1C, PIP, CLEC11A, REG1A, MXRA7, RNASE4, NMB, NRP1, FTCD, CD300C, CDH11, NID2, EBI3, CRYZ, UNC5C, RARRES1, IL17RA, PLG, RBP4, GPC1, ICOSLG, ERO1B, THBS4, PTGFRN, IL18, FGL1, CXCL10, CST7, ATP1B2, CD300A, GFRAL, ECH1, PRDX6, PDE5A, ADH7, SERPINE2, FETUB, FUT5, SIGLEC6, CCN5, HAVCR2, IL1R2, ARSB, CST3, ADAM12, ENTPD5, APOF, PZP, EMILIN3, HSP90B1, RFESD, CCL5, ENPP5, GFRA2, BTD, BOC, CLIC5, TYRO3, C1QTNF3, NFASC, SCARF2, PAM, OXT, FCGR2B, LYVE1, FLT4, NTM, MBL2, POGLUT3, LAG3, OLFM1, PATE4, UGT1A6, MGAT2, CA10, CRISP2, INPP5B, HPGDS, GPX7, GHR, ADAM22, CD5L, NEGR1, LANCL1, ROR1, APOB, RNPEP, PRSS57, AKR1B1, BPIFB1, BTNL8, SEMA4D, CBR1, PTN, ITIH2, TAPBPL, PSAP, C4BPA, HDGF, FCRL1, MFAP2, ORM1, CFHR4, KLRB1, TNFRSF6B, ART3, UNC5D, TFF1, NCR1, PPT1, NQO1, FSTL1, NCAM2, PSG3, MAN1C1, RMDN1, IL16, CPB2, LGALS4, TREM2, LCT, CPQ, MANBA, TNFRSF10B, HGFAC, NMRAL1, CD59, C1QC, BPNT2, FCN2, HPX, TMEM132A, MATN4, FAM3D, IL7R, CNDP1, ACE, CROT, COL18A1, CD55, FGFBP3, RSPO4, ESAM, CNTNAP2, BPI, S100A7, CLMP, CA6, PTHLH, CD200R1, PREP, FGF2, GFRA1, ECM1, LGALS9, SPINT3, GNMT, PTGR1, CHST9, CST1, PLA2G2A, KDR, CASP3, MGP, CPB1, BST1, HPSE, OAS1, LIPN, LGALS2, SFTPB, WFIKKN1, F13B, LILRA6, SCUBE1, GSTP1, B3GALT6, CST2, FAH, PSG4, C5, CCL4, AGT, NUDT9, PIGR, IL7, KLK13, CCNH, PCYOX1, TMEM132C, CSF2RB, AKR1C1, ADA2, CXCL6, RARRES2, RELT, NLGN2, IL12B, CTSB, RTN4R, DUT, CEL, VSIR, NAAA, ADAMTS13, METTL24, MMP12, PGLYRP1, TMEM190, PPID, CPNE1, PCSK9, CCL14, DNER, ITIH5, EPHA2, IL18RAP, CKM, B4GALT6, SNCA, CYTL1, DSC2, SPINK1, LECT2, MIA, FGFR3, LGALS3, DKK3, ST6GALNAC6, CLEC12A, GZMM, PLXNA1, MMP7, CD14, SPON2, MANSC1, SIGLEC12, HBZ, CNTN1, JAM3, ADM, PRCP, ACP1, TEK, ULBP3, NELL1, SERPINA1, LRRC15, CNTN2, SEMA5A, CRHBP, PEBP1, MCAM, SPON1, APOA5, LILRA5, ENPP7, H6PD, ART4, PIANP, SULT2A1, CLEC1B, PSAPL1, PLA2R1, GALP, DCBLD2, RNASE2, HS6ST1, SPINT2, C7, RET, CPZ, ASPN, CP, XXYLT1, PCDH9, PDIA3, LY9, SEMA3E, PDGFRB, RNASE1, DLL1, CRELD1, RETN, ADGRE2, GP5, PSMB1, WARS1, CPM, ISLR2, IFNAR1, GNPTG, SLITRK3, GAA, LHB, CST5, OSCAR, CHST12, CCL3L1, SCARF1, MAPKAPK2, LSAMP, PEAR1, CFI, NQO2, POSTN, PLAUR, APOA1, AHSG, RNASE3, PI3, SEMA3G, CHRDL2, B3GNT8, CDON, ENTPD1, CCL23, FABP1, GSN, ALPG, CSGALNACT2, WFIKKN2, PLAU, PRSS22, ZG16B, SERPINA3, FCGR3B, THSD1, KYAT3, UXS1, GPNMB, DPP7, SELL, FAM151A, ST3GAL1, IL12RB2, FCRL6, CD48, PROK2, FN1, ESD, DPEP1, DEFB1, GSTO1, NPTXR, PCOLCE2, IL5RA, LILRB5, NEO1, PTGDS, LRP8, MGAT4B, IDUA, GP6, SHMT1, QPCT, GPC5, PNLIPRP2, MPO, SHANK3, LILRB1, CACNA2D3, RECQL, ADAM23, IFI16, LILRB2, LRPAP1, AZU1, VAV1, CREG1, FCN3, CALCOCO2, ANGPTL1, LILRA4, QSOX1, NOG, TMEM132D, TGFBI, TGFB1, CCL15, CXCL11, PLXNC1, CD33, WFDC5, MRC2, FAM3B, FAM20A, VWA2, TIMP2, ALDH3A1, PPA1, GGH, SFRP4, FBLN1, FKBP7, TCN2, IL36R, EFEMP1, IL1R1, LMAN2L, TIMP4, GNLY, MMP10, ERAP1, IL18R1, FAM171B, CCL16, CNP, QDPR, IGFBP7, LILRA3, CHIT1, KLK10, OAF, ADH5, CFHR5, PGLYRP2, NRP2, POGLUT1, FLRT3, ARFIP1, DKK1, CTRB1, RSPO3, CCL4L1, IL17RB, PXDN, ICAM5, CPA4, HSD17B14, PCOLCE, FRZB, APOBEC3G, GLCE, ERLEC1, EPHB2, CCL18, CA1, SECTM1, EGF, NCAM1, GSTA1, SERPINA11, F7, C1orf56, DYNLL2

Column: 12864_2024_10116_MOESM3_ESM.xlsx-table1-Protein; 12864_2024_10116_MOESM4_ESM.xlsx-bimr_mr_MS_protein-outcome
Genes (5): TYRO3, NT5C, GDI2, GSTO1, RPN1

Column: 12864_2024_10116_MOESM7_ESM.xlsx-string_interactions-node1; 12864_2024_10116_MOESM7_ESM.xlsx-string_interactions-node2
Genes (151): MYCN, CLPTM1L, ITGA3, UBR5, MME, PLOD2, PARP1, ZBTB46, SUV39H2, GRB2, SIRT2, TEN1, ITGA2, KLK3, HNF4A, TSPYL5, ATM, CHD1, HNRNPA1, PIK3CA, SLX4, CTCFL, ATRX, MCCC2, RUVBL1, CD8A, EGFR, DCAF4, DKC1, TERF1, TBPL1, RTEL1, CFTR, TP53, WRN, SLC45A3, MMEL1, BMI1, POT1, NRAS, IDH1, ERCC1, DNMT1, BRAF, BICD1, ZNF208, HSP90AB1, TYRO3, CXCR4, SNCA, LOC102723407, ETV1, CBX5, CDKN2A, WRAP53, KLF4, CDKN1A, SUV39H1, BMP1, HSP90AA1, TSPY1, SIRT6, MLH1, KRAS, NFKB1, E2F1, WT1, AKT1, NDRG1, SRC, PRDM16, TP53BP1, MRE11, ETV4, STAT5A, HIF1A, RPS6KB1, ZNF676, RAD51, TSPYL4, FTL, SPOP, BCL2A1, DDB1, NOP10, RPN1, TERT, MELK, NR2F2, CTCF, CTNNB1, CTC1, RUVBL2, ZNF257, FBXO7, GDI2, IL6, CDKN2B, TERF2, FLT3, TSPYL2, MKI67, SIRT1, GABPA, DHX35, ATR, DAXX, IRF1, TPP1, PARN, TERF2IP, TINF2, SMAD4, EZH2, MAP3K9, NKX3-1, TMPRSS2, PTEN, PXK, SMARCA4, SNAI1, ERCC4, TSPYL1, CDK1, ACYP2, ALB, RAD21, ZPR1, NHP2, RELA, TSPYL6, PDPK1, PPP1R13L, SMG6, FANCA, CCND1, GABPB1, MYC, ETS2, BCL2, CDK20, COMMD3-BMI1, EGF, SHC1, DCAF4L2, XRCC6, DCAF4L1, BMP8B, MAPK1, ZNF148, GAR1
